Paper: PMC12596893
Gene lists read by software from the paper's tables and supplementary files (Rummagene). Names were converted to human gene symbols, whatever the organism studied; row order is not kept.

Column: jmdh-18-7203.nxml-Table_1-Enzymes_or_Transporters
Genes (9): CYP1A2, CYP2B6, CYP2C19, CYP2C8, CYP2C9, CYP2D6, CYP3A4, SLCO1B1, SLCO1B3
